Paper: PMC5363574
Source: Rummagene, which extracts columns of genes from supplementary tables. Genes are given as human symbols even where the study used another organism, and not in the table's order.

Column: oncotarget-07-77124-s002.docx-0-Gene_symbol
Caption: patterns among CTCs isolated from these three groups of xenograft hosts (Figure 2E and **Supplementary Table S1**)
Genes (27): SOX9 GAPDH NOTCH1 SMAD2 TGFB1 DAB2IP MMP9 TCF3 FZD4 PTCH2 CXCL13 FOXC2 ASPA SNAI1 COL1A2 GSK3B IGFBP4 KLK4 BMP7 FN1 PTCH1 ITGA5 SNAI2 EEF1G CDH1 CDH2 ACTB

Column: oncotarget-07-77124-s002.docx-1-Unnamed_0
Caption: patterns among CTCs isolated from these three groups of xenograft hosts (Figure 2E and **Supplementary Table S1**)
Genes (10): TGFB3 TWIST1 ZEB2 ZEB1 TGFB2 WNT5A WNT11 UBB VIM WNT5B
